Source: Rummagene, which extracts columns of genes from supplementary tables. Genes are given as human symbols even where the study used another organism, and not in the table's order.

Genes (9): DUSP1 DUSP10 DUSP16 DUSP2 DUSP4 DUSP5 DUSP6 DUSP7 DUSP9
Column: nihms-1534864.nxml--Gene
Caption: found that SNPs in DUSP1 and DUSP5 were significantly different between cases and controls (**Table 2**)  Single Nucleotide Polymorphisms in DUSP genesDUSP1DUSP2DUSP4DUSP5DUSP6DUSP7DUSP9DUSP10DUSP16

Paper: PMC6962530
